Paper: PMC13594174
Gene lists read by software from the paper's tables and supplementary files (Rummagene). Names were converted to human gene symbols, whatever the organism studied; row order is not kept.

Column: 42003_2026_10474_MOESM4_ESM.xlsx-Supplementary_Data_1-Supplementary_Data_1_Proteomics_data_BA9_AsymAD_vs_AD_using_cell_type_corrected_Limma_method
Genes (836): AADAT, AARS2, AASS, ABAT, ABCB10, ABCB6, ABCB7, ABCB8, ABCD2, ABCD3, ABHD10, ABHD11, ACAA1, ACAA2, ACACA, ACAD10, ACAD11, ACAD8, ACAD9, ACADM, ACADS, ACADSB, ACADVL, ACAT1, ACLY, ACO2, ACOT11, ACOT13, ACOT7, ACOT9, ACP6, ACSF2, ACSF3, ACSL1, ACSL6, ACSS1, ACSS3, ADCK1, ADCK5, ADHFE1, AFG3L2, AGK, AGPAT4, AGPAT5, AHCYL1, AIFM1, AIFM2, AIFM3, AK2, AK3, AK4, AKAP1, AKAP10, AKR7A2, ALDH18A1, ALDH1B1, ALDH1L1, ALDH2, ALDH3A2, ALDH4A1, ALDH5A1, ALDH6A1, ALDH7A1, ALDH9A1, ALKBH7, AMACR, AMT, ANGEL2, APEX1, APOO, APOOL, ARF5, ARG2, ARL2, ARMC10, ARMCX1, ARMCX2, ARMCX3, ASPNAT, ATAD1, ATAD3A, ATPAF1, ATPAF2, AUH, BAD, BAX, BCAT2, BCKDHB, BCKDK, BCL2L1, BCL2L13, BCL2L2, BCS1L, BDH1, BID, BLOC1S1, BNIP3, BNIP3L, BOLA1, BOLA3, BPHL, C1QBP, C2orf69, C6orf136, C8orf82, CA5B, CARS2, CASP3, CAT, CBR3, CBR4, CCDC127, CCDC51, CCDC90B, CHCHD1, CHCHD10, CHCHD2, CHCHD3, CHCHD4, CHCHD6, CHCHD7, CHDH, CISD1, CISD3, CKMT1A, CKMT2, CLPB, CLPP, CLPX, CLYBL, CMC1, CMC2, CMC4, CMPK2, COA1, COA3, COA4, COA5, COA6, COA7, COASY, COMT, COMTD1, COQ10A, COQ10B, COQ3, COQ5, COQ6, COQ7, COQ9, COX11, COX14, COX15, COX16, COX17, COX18, COX19, COX20, COX4I1, COX5A, COX5B, COX6A1, COX6B1, COX6C, COX7A1, COX7A2, COX7A2L, COX7B, COX7C, COXFA4, CPOX, CPS1, CPT1A, CPT1C, CPT2, CRAT, CROT, CRYZ, CS, CYB5B, CYB5R3, CYC1, CYCS, CYP27A1, D2HGDH, DAP3, DARS2, DBI, DBT, DCAKD, DCXR, DDX28, DECR1, DGUOK, DHODH, DHRS1, DHRS4, DHRS7B, DHTKD1, DHX30, DIABLO, DLAT, DLD, DLST, DNAJA3, DNAJC11, DNAJC19, DNAJC30, DNLZ, DNM1L, DTYMK, DUS2, DUT, EARS2, ECH1, ECHDC1, ECHDC2, ECHS1, ECI1, ECI2, ECSIT, EFHD1, EHHADH, ELAC2, ENDOG, EPHX2, ERAL1, ETFA, ETFB, ETFDH, ETHE1, EXD2, EXOG, FABP1, FAHD1, FAHD2A, FAM162A, FAM185A, FARS2, FASN, FASTKD2, FASTKD4, FASTKD5, FBXL4, FDPS, FDX1, FDXR, FECH, FH, FHIT, FIS1, FKBP10, FKBP8, FLAD1, FOXRED1, FTH1, FUNDC1, FUNDC2, FXN, GADD45GIP1, GATB, GATC, GATM, GCAT, GCDH, GCSH, GDAP1, GFER, GFM1, GFM2, GHITM, GLDC, GLOD4, GLRX2, GLRX5, GLS, GLS2, GLUD1, GLUD2, GOLPH3, GOT2, GPD2, GPT2, GPX1, GPX4, GRHPR, GRPEL1, GRSF1, GSR, GSTK1, GSTZ1, GTPBP10, GTPBP3, GTPBP6, GUF1, GUK1, HADH, HADHA, HADHB, HAGH, HARS2, HCCS, HDHD3, HEBP1, HIBADH, HIBCH, HINT1, HINT2, HINT3, HMGCL, HOGA1, HSCB, HSD17B10, HSD17B4, HSD17B8, HSDL1, HSDL2, HSPA9, HSPD1, HSPE1, HTATIP2, HTRA2, IARS2, IBA57, IDE, IDH2, IDH3A, IDH3B, IDH3G, IDI1, IMMT, ISCA1, ISCA2, ISCU, ISOC2, IVD, KGD4, L2HGDH, LACTB, LACTB2, LAP3, LARS2, LDHB, LDHD, LETM1, LETMD1, LIAS, LIG3, LIPT2, LONP1, LRPPRC, LYPLA1, LYPLAL1, LYRM1, LYRM2, LYRM4, LYRM7, LYRM9, MACROD1, MALSU1, MAOA, MAOB, MARS2, MAVS, MCAT, MCCC1, MCCC2, MCEE, MCU, MCUR1, MDH2, ME2, ME3, MECR, METAP1D, METTL17, MFF, MFN1, MFN2, MGARP, MGST1, MGST3, MICU1, MICU3, MIEF1, MIMS1, MIMS2, MIPEP, MISO1, MIX23, MLYCD, MMAA, MMAB, MOCS1, MPC1, MPC2, MPST, MPV17, MRM1, MRPL1, MRPL10, MRPL11, MRPL12, MRPL13, MRPL14, MRPL15, MRPL16, MRPL17, MRPL18, MRPL19, MRPL2, MRPL20, MRPL21, MRPL22, MRPL23, MRPL24, MRPL27, MRPL28, MRPL3, MRPL30, MRPL32, MRPL33, MRPL34, MRPL37, MRPL38, MRPL39, MRPL4, MRPL40, MRPL41, MRPL42, MRPL43, MRPL44, MRPL45, MRPL46, MRPL47, MRPL48, MRPL49, MRPL50, MRPL53, MRPL54, MRPL55, MRPL57, MRPL9, MRPS10, MRPS11, MRPS12, MRPS15, MRPS16, MRPS17, MRPS18A, MRPS18B, MRPS2, MRPS21, MRPS22, MRPS23, MRPS24, MRPS25, MRPS26, MRPS27, MRPS28, MRPS30, MRPS31, MRPS33, MRPS34, MRPS35, MRPS5, MRPS6, MRPS7, MRPS9, MRRF, MRS2, MSRA, MSRB2, MT-ATP6, MT-ATP8, MT-CO1, MT-CO2, MT-CO3, MT-CYB, MT-ND1, MT-ND2, MT-ND3, MT-ND4, MT-ND5, MT-ND6, MTCH1, MTCH2, MTERF4, MTFMT, MTFP1, MTFR1L, MTG1, MTHFD1L, MTHFD2L, MTHFS, MTIF2, MTIF3, MTO1, MTPAP, MTRF1, MTRF1L, MTX1, MTX2, MTX3, MUL1, NADK2, NARS2, NBR1, NDUFA10, NDUFA11, NDUFA12, NDUFA13, NDUFA2, NDUFA3, NDUFA5, NDUFA6, NDUFA7, NDUFA8, NDUFA9, NDUFAB1, NDUFAF1, NDUFAF2, NDUFAF3, NDUFAF4, NDUFAF5, NDUFAF6, NDUFAF7, NDUFB1, NDUFB10, NDUFB11, NDUFB2, NDUFB3, NDUFB4, NDUFB5, NDUFB6, NDUFB7, NDUFB8, NDUFB9, NDUFC1, NDUFC2, NDUFS1, NDUFS2, NDUFS3, NDUFS4, NDUFS5, NDUFS6, NDUFS7, NDUFS8, NDUFV1, NDUFV2, NDUFV3, NFS1, NFU1, NGRN, NIF3L1, NIPSNAP1, NIPSNAP3A, NIPSNAP3B, NIT1, NIT2, NLN, NLRX1, NME3, NMNAT3, NNT, NOA1, NSUN2, NSUN4, NT5DC2, NT5DC3, NTHL1, NUBPL, NUDT19, NUDT2, NUDT5, NUDT6, NUDT8, NUDT9, OAT, OCIAD1, OCIAD2, OGDH, OGDHL, OPA1, OPA3, OSBPL1A, OSGEPL1, OTC, OXA1L, OXCT1, OXLD1, OXNAD1, OXR1, OXSM, PAICS, PANK2, PARK7, PARL, PARS2, PC, PCBD2, PCCA, PCCB, PCK2, PDE12, PDE2A, PDF, PDHA1, PDHB, PDHX, PDK1, PDK2, PDK3, PDP1, PDPR, PET100, PEX11B, PGAM5, PGS1, PHB1, PHB2, PHYH, PICK1, PIGBOS1, PISD, PITRM1, PLGRKT, PMPCA, PMPCB, PNKD, PNPLA8, PNPO, PNPT1, POLDIP2, POLG, POLRMT, PPA2, PPIF, PPM1K, PPOX, PPTC7, PRDX2, PRDX3, PRDX4, PRDX5, PRDX6, PREPL, PRKACA, PRODH, PTCD3, PTGES2, PTGR3, PTPMT1, PTRH1, PTRH2, PUS1, PUSL1, PYCR2, PYURF, QDPR, QRSL1, QTRT1, RAB24, RARS2, RDH13, RDH14, REXO2, RFK, RHOT1, RHOT2, RMDN1, RMDN3, RMND1, RPIA, RPUSD4, RTN4IP1, SAMM50, SARDH, SARS2, SCO1, SCO2, SCP2, SDHA, SDHAF2, SDHB, SDHC, SDHD, SDR39U1, SDSL, SERAC1, SFXN1, SFXN3, SFXN4, SFXN5, SHMT2, SIRT3, SIRT5, SLC25A1, SLC25A10, SLC25A11, SLC25A12, SLC25A13, SLC25A14, SLC25A15, SLC25A18, SLC25A19, SLC25A20, SLC25A22, SLC25A23, SLC25A24, SLC25A25, SLC25A26, SLC25A27, SLC25A29, SLC25A3, SLC25A32, SLC25A33, SLC25A36, SLC25A4, SLC25A40, SLC25A42, SLC25A44, SLC25A46, SLC25A5, SLC25A52, SLC25A6, SLC30A9, SLIRP, SMDT1, SMIM20, SNAP29, SND1, SOD1, SOD2, SPATA20, SPG7, SPHK2, SPHKAP, SPIRE1, SPR, SPRYD4, SPTLC2, SSBP1, STARD7, STOM, STOML2, STX17, SUCLA2, SUCLG1, SUCLG2, SUOX, SUPV3L1, SURF1, TACO1, TAMM41, TARS2, TDRKH, TFAM, TFB1M, THEM4, THG1L, THNSL1, TIMCC, TIMM10, TIMM10B, TIMM13, TIMM17B, TIMM21, TIMM22, TIMM23, TIMM44, TIMM50, TIMM8A, TIMM8B, TIMM9, TIMMDC1, TK2, TMEM11, TMEM126A, TMEM126B, TMEM143, TMEM14C, TMEM177, TMEM186, TMEM205, TMEM65, TMEM70, TMLHE, TOMM20, TOMM22, TOMM34, TOMM40, TOMM40L, TOMM5, TOMM6, TRAP1, TRIAP1, TRMT1, TRMT10C, TRMT5, TRMT61B, TRMU, TRNT1, TSFM, TSPO, TST, TSTD1, TTC19, TUFM, TXN2, TXNRD1, TXNRD2, UNG, UQCC1, UQCC2, UQCC4, UQCR10, UQCR11, UQCRB, UQCRC1, UQCRC2, UQCRFS1, UQCRH, UQCRQ, USP30, VARS2, VDAC1, VDAC2, VDAC3, VPS13D, VWA8, WARS2, XPNPEP3, YARS2, YME1L1, YRDC

Column: 42003_2026_10474_MOESM4_ESM.xlsx-Supplementary_Data_3-Supplementary_Data_3_Protein_complexes_for_mitochondrial_electron_transport_chain_ETC_from_DE_proteins
Genes (64): ACAD9, AIFM1, DMAC1, DMAC2, ECSIT, FOXRED1, LYRM2, MT-ND1, MT-ND2, MT-ND3, MT-ND4, MT-ND4L, MT-ND5, MT-ND6, NDUFA1, NDUFA10, NDUFA11, NDUFA12, NDUFA13, NDUFA2, NDUFA3, NDUFA5, NDUFA6, NDUFA7, NDUFA8, NDUFA9, NDUFAB1, NDUFAF1, NDUFAF2, NDUFAF3, NDUFAF4, NDUFAF5, NDUFAF6, NDUFAF7, NDUFAF8, NDUFB1, NDUFB10, NDUFB11, NDUFB2, NDUFB3, NDUFB4, NDUFB5, NDUFB6, NDUFB7, NDUFB8, NDUFB9, NDUFC1, NDUFC2, NDUFS1, NDUFS2, NDUFS3, NDUFS4, NDUFS5, NDUFS6, NDUFS7, NDUFS8, NDUFV1, NDUFV2, NDUFV3, NUBPL, TIMMDC1, TMEM126A, TMEM126B, TMEM186

Column: 42003_2026_10474_MOESM4_ESM.xlsx-Supplementary_Data_3-Unnamed_1
Genes (8): SDHA, SDHAF1, SDHAF2, SDHAF3, SDHAF4, SDHB, SDHC, SDHD

Column: 42003_2026_10474_MOESM4_ESM.xlsx-Supplementary_Data_3-Unnamed_2
Genes (16): BCS1L, CYC1, LYRM7, MT-CYB, TTC19, UQCC1, UQCC2, UQCC3, UQCR10, UQCR11, UQCRB, UQCRC1, UQCRC2, UQCRFS1, UQCRH, UQCRQ

Column: 42003_2026_10474_MOESM4_ESM.xlsx-Supplementary_Data_3-Unnamed_3
Genes (51): CEP89, CMC1, CMC2, COA1, COA3, COA4, COA5, COA6, COA7, COA8, COX10, COX11, COX14, COX15, COX16, COX17, COX18, COX19, COX20, COX4I1, COX4I2, COX5A, COX5B, COX6A1, COX6A2, COX6B1, COX6B2, COX6C, COX7A1, COX7A2, COX7A2L, COX7B, COX7B2, COX7C, COX8A, COX8C, COXFA4, HIGD1A, MT-CO1, MT-CO2, MT-CO3, PET100, PET117, PNKD, SCO1, SCO2, SMIM20, SURF1, TACO1, TIMM21, TMEM177

Column: 42003_2026_10474_MOESM4_ESM.xlsx-Supplementary_Data_4-Supplementary_Data_4_Heat_map_for_protein_complexes_for_mitochondrial_electron_transport_chain_ETC
Genes (45): COX4I1, COX5A, COX5B, COX6B1, COX7C, CYC1, MT-CO3, MT-ND3, MT-ND4, NDUFA10, NDUFA12, NDUFA13, NDUFA2, NDUFA6, NDUFA7, NDUFA8, NDUFA9, NDUFAB1, NDUFB11, NDUFB3, NDUFB4, NDUFB5, NDUFB6, NDUFB7, NDUFB8, NDUFB9, NDUFC2, NDUFS1, NDUFS2, NDUFS3, NDUFS4, NDUFS5, NDUFS6, NDUFS7, NDUFS8, NDUFV1, NDUFV2, SDHC, UQCR10, UQCRB, UQCRC1, UQCRC2, UQCRFS1, UQCRH, UQCRQ

Column: 42003_2026_10474_MOESM4_ESM.xlsx-Supplementary_Data_6-Supplementary_Data_6_Machine_Learning_features_output_from_4_different_classifiers
Genes (82): AHCYL1, AKAP10, ATAD3A, BCAT2, BCKDHB, BDH1, COX15, COX6B1, CPT2, CROT, CYC1, DAP3, DBI, DBT, DHRS7B, DIABLO, DLD, DTYMK, ECHS1, FAHD1, FAM162A, FASN, FASTKD4, GRHPR, IDH2, IMMT, LDHB, LETMD1, LRPPRC, MACROD1, MAOA, MCU, MFN2, MGST3, MIMS1, MRPL27, MRPL28, MRPL43, MRPL47, MRPS23, MRPS5, MTCH2, MTX2, MTX3, NDUFA10, NDUFA12, NDUFA2, NDUFA8, NDUFAB1, NDUFAF5, NDUFB11, NDUFB4, NDUFB5, NDUFB6, NDUFB9, NDUFC2, NDUFS1, NDUFS2, NDUFS5, NDUFS7, NNT, NUDT5, OCIAD1, OSGEPL1, PAICS, PDHA1, PDHB, PDHX, PDK3, PICK1, PRDX4, PTCD3, SFXN1, SLC25A11, SLC25A27, SLC25A4, SLC25A46, SLIRP, SPG7, SPR, TAMM41, TIMM8B

Column: 42003_2026_10474_MOESM4_ESM.xlsx-Supplementary_Data_6-Unnamed_1
Genes (28): ALDH4A1, ALDH9A1, BCAT2, BCKDHB, BDH1, CPT2, CROT, DBI, DBT, DHRS7B, DTYMK, FASN, FTH1, GRHPR, IDH3A, LYRM9, MACROD1, MIMS1, MRPL47, MSRB2, MT-CO3, OPA1, OSGEPL1, SDHC, SLC25A27, SLC25A46, TAMM41, VDAC3

Column: 42003_2026_10474_MOESM4_ESM.xlsx-Supplementary_Data_6-Unnamed_2
Genes (69): ABCB10, ACSF2, AFG3L2, AIFM3, AKAP10, ATAD3A, BCAT2, BCKDHB, BDH1, BLOC1S1, COX15, CPT2, CROT, DAP3, DBI, DBT, DHRS7B, DLD, DTYMK, FAM162A, FASN, FASTKD4, FIS1, GLDC, GRHPR, IDH3A, LDHB, LRPPRC, MACROD1, MFN2, MGST3, MIEF1, MIMS1, MRPL11, MRPL33, MRPL43, MRPL47, MRPS12, MRPS2, MRPS21, MRPS23, MSRB2, NDUFA6, NDUFAF7, NDUFB5, NDUFS2, NNT, OCIAD1, OPA3, OSGEPL1, PAICS, PDHA1, PDHX, PDK3, PICK1, PPOX, PRDX4, PREPL, PRODH, PTRH2, SAMM50, SDHC, SLC25A24, SLC25A27, SLC25A32, SLC25A46, SPR, TRMT10C, UQCR10

Column: 42003_2026_10474_MOESM4_ESM.xlsx-Supplementary_Data_6-Unnamed_3
Genes (43): AIFM3, ALDH4A1, ALDH9A1, BCAT2, BCKDHB, BDH1, COX15, CPT2, CROT, DAP3, DBT, DHRS7B, DTYMK, FASN, FIS1, FLAD1, FTH1, GRHPR, HTRA2, IDH2, IDH3A, LETMD1, LYPLA1, MACROD1, MIMS1, MRPL47, MSRB2, NDUFA6, OCIAD1, OPA1, OSGEPL1, OXSM, PGS1, PICK1, PREPL, PTRH2, SLC25A24, SLC25A27, SLC25A36, SLC25A46, TAMM41, UQCRFS1, VDAC3

Column: 42003_2026_10474_MOESM4_ESM.xlsx-Supplementary_Data_6-Unnamed_4
Genes (16): BCAT2, BCKDHB, BDH1, CPT2, CROT, DBT, DHRS7B, DTYMK, FASN, GRHPR, MACROD1, MIMS1, MRPL47, OSGEPL1, SLC25A27, SLC25A46

Column: 42003_2026_10474_MOESM4_ESM.xlsx-Supplementary_Data_7-Supplementary_Data_7SHAP_values_for_top_20_proteins_selected_by_RFE_and_list_of_agora_nominated_targets
Genes (21): ALDH4A1, ALDH9A1, BCAT2, BCKDHB, BDH1, CPT2, CROT, DAP3, DBT, DHRS7B, DTYMK, FASN, IDH2, MACROD1, MRPL47, MRPS12, MSRB2, OSGEPL1, PRDX6, PREPL, VDAC3

Column: 42003_2026_10474_MOESM4_ESM.xlsx-Supplementary_Data_10-Unnamed_5
Genes (856): AADAT, AARS2, AASS, ABAT, ABCA9, ABCB10, ABCB7, ABCB8, ABCD2, ABCD3, ABHD10, ABHD11, ACAA1, ACACA, ACACB, ACAD10, ACAD8, ACAD9, ACADM, ACADSB, ACADVL, ACAT1, ACCS, ACLY, ACO2, ACOT11, ACOT13, ACOT7, ACOT9, ACP6, ACSF2, ACSF3, ACSL1, ACSM5, ACSS1, ACSS3, ADCK1, ADCK5, ADCY10, ADHFE1, AFG1L, AFG3L2, AGK, AGPAT4, AGPAT5, AHCYL1, AIFM1, AIFM2, AIFM3, AK2, AK3, AK4, AKAP1, AKAP10, AKR7A2, ALAS1, ALDH18A1, ALDH1L1, ALDH1L2, ALDH2, ALDH3A2, ALDH5A1, ALDH6A1, ALDH7A1, ALDH9A1, ALKBH1, ANGEL2, APEX1, APOO, APOOL, ARF5, ARG2, ARMC10, ARMCX1, ARMCX2, ARMCX3, ASPNAT, ATAD1, ATAD3A, ATAD3B, ATP23, ATP5F1A, ATP5F1B, ATP5F1C, ATP5F1D, ATP5F1E, ATP5IF1, ATP5MC1, ATP5MC2, ATP5MC3, ATP5ME, ATP5MG, ATP5MJ, ATP5MK, ATP5PB, ATP5PD, ATP5PF, ATPAF1, ATPAF2, AUH, AURKAIP1, BAD, BAX, BBC3, BCAT2, BCKDHB, BCKDK, BCL2, BCL2L1, BCL2L13, BCO2, BDH1, BID, BNIP3, BNIP3L, BOK, BOLA3, BPHL, C15orf61, C1QBP, C2orf69, C6orf136, CA5B, CARS2, CASP3, CASP9, CAT, CBR3, CBR4, CCDC127, CCDC90B, CDK5RAP1, CEP89, CHCHD1, CHCHD10, CHCHD2, CHCHD3, CHCHD6, CHCHD7, CHDH, CHPT1, CISD1, CISD3, CKMT1A, CKMT1B, CKMT2, CLPB, CLPP, CLPX, CLYBL, CMC1, CMC2, COA1, COA3, COA5, COA6, COA7, COASY, COMT, COQ10B, COQ3, COQ4, COQ5, COQ6, COQ7, COQ8A, COQ8B, COQ9, COX10, COX11, COX15, COX17, COX18, COX19, COX20, COX4I1, COX5A, COX5B, COX6B1, COX6C, COX7A2, COX7A2L, COX7B, COX7C, COXFA4, CPOX, CPS1, CPT1A, CPT1C, CRAT, CRLS1, CROT, CRY1, CRYZ, CS, CYB5B, CYB5R3, CYC1, CYCS, CYP27A1, D2HGDH, DAP3, DARS2, DBI, DBT, DCAKD, DCXR, DECR1, DELE1, DGLUCY, DGUOK, DHRS1, DHRS7B, DHTKD1, DHX30, DLAT, DLD, DLST, DMAC1, DMAC2, DMGDH, DMPK, DNA2, DNAJA3, DNAJC11, DNAJC15, DNAJC19, DNAJC30, DNAJC4, DNM1L, DUS2, DUT, EARS2, ECH1, ECHDC1, ECHDC2, ECHS1, ECI1, ECI2, ECSIT, EFHD1, EHHADH, ELAC2, ENDOG, EPHX2, ERAL1, ETFA, ETFDH, ETFRF1, ETHE1, EXD2, EXOG, FAHD1, FAHD2A, FAM162A, FAM185A, FARS2, FASN, FASTK, FASTKD1, FASTKD2, FASTKD4, FBXL4, FDPS, FDX1, FECH, FH, FHIT, FIS1, FKBP10, FKBP8, FLAD1, FOXRED1, FPGS, FTH1, FUNDC1, FUNDC2, GADD45GIP1, GATB, GATC, GATM, GCAT, GCDH, GDAP1, GFM1, GFM2, GHITM, GLDC, GLOD4, GLRX2, GLRX5, GLS, GLS2, GLUD1, GOLPH3, GOT2, GPAM, GPD2, GPT2, GPX4, GRHPR, GRPEL1, GRSF1, GSR, GSTK1, GSTZ1, GTPBP10, GTPBP3, GTPBP6, GUF1, GUK1, HADH, HADHA, HADHB, HAGH, HARS2, HDHD3, HDHD5, HEBP1, HEMK1, HIBADH, HIBCH, HINT1, HINT3, HMGCL, HSCB, HSD17B4, HSDL1, HSDL2, HSPA9, HSPD1, HTATIP2, HTRA2, IARS2, IDE, IDH2, IDH3A, IDH3B, IDH3G, IDI1, IMMP1L, IMMP2L, IMMT, ISCA1, ISCU, ISOC2, IVD, KGD4, KYAT3, L2HGDH, LACTB, LAP3, LARS2, LDHB, LETM1, LETM2, LETMD1, LIAS, LIG3, LONP1, LRPPRC, LYPLA1, LYPLAL1, LYRM1, LYRM2, LYRM4, LYRM7, MACROD1, MAIP1, MALSU1, MAOA, MAOB, MAVS, MCAT, MCCC1, MCCC2, MCEE, MCL1, MCRIP2, MCU, MCUB, MCUR1, MDH2, ME2, ME3, MECR, METAP1D, METTL15, METTL17, METTL4, METTL5, METTL8, MFF, MFN1, MFN2, MGME1, MGST1, MGST3, MICU1, MICU2, MICU3, MIEF1, MIEF2, MIGA1, MIGA2, MIMS1, MIMS2, MIPEP, MIX23, MMAA, MMAB, MMADHC, MOCS1, MPC1, MPC2, MPV17, MRM2, MRPL1, MRPL10, MRPL11, MRPL13, MRPL14, MRPL15, MRPL16, MRPL18, MRPL19, MRPL2, MRPL20, MRPL21, MRPL22, MRPL23, MRPL24, MRPL27, MRPL28, MRPL3, MRPL32, MRPL33, MRPL34, MRPL35, MRPL36, MRPL37, MRPL39, MRPL4, MRPL40, MRPL41, MRPL42, MRPL43, MRPL44, MRPL45, MRPL46, MRPL47, MRPL48, MRPL49, MRPL50, MRPL51, MRPL52, MRPL54, MRPL55, MRPL57, MRPL58, MRPL9, MRPS10, MRPS11, MRPS14, MRPS15, MRPS16, MRPS18A, MRPS18B, MRPS18C, MRPS2, MRPS21, MRPS22, MRPS23, MRPS25, MRPS26, MRPS27, MRPS30, MRPS31, MRPS33, MRPS34, MRPS35, MRPS5, MRPS6, MRPS7, MRPS9, MRRF, MRS2, MSRA, MSRB2, MSRB3, MTCH1, MTCH2, MTERF1, MTERF2, MTERF3, MTERF4, MTFMT, MTFR1, MTFR1L, MTG2, MTHFD1L, MTHFD2L, MTIF2, MTIF3, MTO1, MTPAP, MTRF1, MTRF1L, MTRFR, MTX2, MTX3, MUL1, MUTYH, MYO19, NADK2, NARS2, NAXD, NBR1, NDUFA1, NDUFA10, NDUFA12, NDUFA2, NDUFA3, NDUFA5, NDUFA6, NDUFA8, NDUFAB1, NDUFAF1, NDUFAF2, NDUFAF3, NDUFAF4, NDUFAF5, NDUFAF6, NDUFAF7, NDUFAF8, NDUFB1, NDUFB10, NDUFB11, NDUFB2, NDUFB3, NDUFB4, NDUFB5, NDUFB6, NDUFB7, NDUFB9, NDUFC1, NDUFS1, NDUFS2, NDUFS3, NDUFS4, NDUFS5, NDUFS6, NDUFS7, NDUFS8, NDUFV1, NDUFV2, NDUFV3, NFU1, NIF3L1, NIPSNAP1, NIPSNAP2, NIPSNAP3A, NIPSNAP3B, NIT1, NIT2, NLN, NLRX1, NME3, NME4, NME6, NMNAT3, NNT, NOA1, NOCT, NRDC, NSUN2, NSUN3, NSUN4, NT5DC3, NT5M, NTHL1, NUBPL, NUDT19, NUDT2, NUDT5, NUDT6, NUDT9, OAT, OCIAD1, OCIAD2, OGDH, OGDHL, OGG1, OPA1, OPA3, OSBPL1A, OSGEPL1, OXA1L, OXCT1, OXLD1, OXNAD1, OXR1, OXSM, PAICS, PANK2, PARK7, PC, PCBD2, PCCA, PCCB, PDE12, PDE2A, PDHA1, PDHB, PDHX, PDK1, PDK2, PDK3, PDK4, PDP1, PDP2, PDPR, PDSS1, PDSS2, PEX11B, PGS1, PHB1, PHB2, PHYH, PICK1, PINK1, PISD, PITRM1, PLD6, PLGRKT, PLPBP, PMPCA, PMPCB, PNKD, PNPLA8, PNPO, PNPT1, POLB, POLDIP2, POLG, POLG2, POLQ, PPA2, PPIF, PPM1K, PPOX, PPTC7, PRDX3, PRDX5, PRDX6, PRELID1, PRELID2, PRELID3A, PREPL, PRIMPOL, PRKACA, PRKN, PTCD2, PTCD3, PTGES2, PTGR3, PTRH1, PTRH2, PUS1, PXMP4, PYURF, QDPR, QRSL1, QTRT1, RAB5IF, RARS2, RCC1L, RDH13, RDH14, REXO2, RFK, RHOT1, RHOT2, RIDA, RMDN1, RMDN3, RMND1, RPUSD3, RPUSD4, RSAD1, RTN4IP1, SAMM50, SCO1, SCP2, SDHA, SDHAF3, SDHAF4, SDHB, SDHC, SDR39U1, SELENOO, SERAC1, SERHL2, SFXN1, SFXN2, SFXN3, SFXN4, SFXN5, SIRT3, SIRT4, SIRT5, SLC25A1, SLC25A11, SLC25A12, SLC25A13, SLC25A14, SLC25A16, SLC25A18, SLC25A20, SLC25A21, SLC25A22, SLC25A23, SLC25A24, SLC25A25, SLC25A26, SLC25A27, SLC25A28, SLC25A29, SLC25A3, SLC25A32, SLC25A33, SLC25A34, SLC25A36, SLC25A37, SLC25A38, SLC25A39, SLC25A4, SLC25A40, SLC25A41, SLC25A42, SLC25A43, SLC25A44, SLC25A45, SLC25A46, SLC25A48, SLC25A5, SLC25A53, SLC25A6, SLC30A9, SLC8B1, SLIRP, SMDT1, SMIM20, SMIM8, SNAP29, SND1, SOD1, SPATA20, SPG7, SPHK2, SPHKAP, SPIRE1, SPTLC2, SSBP1, STARD7, STOM, STOML2, STX17, STYXL1, SUCLA2, SUCLG1, SUCLG2, SUGCT, SUPV3L1, SURF1, TACO1, TAMM41, TARS2, TCAIM, TDRKH, TEFM, TFAM, TFB1M, TFB2M, THEM4, THNSL1, TIMCC, TIMM13, TIMM17A, TIMM17B, TIMM21, TIMM22, TIMM23, TIMM29, TIMM44, TIMM50, TIMM8B, TIMM9, TIMMDC1, TK2, TMEM11, TMEM126A, TMEM126B, TMEM143, TMEM14C, TMEM65, TMEM70, TMLHE, TOMM20, TOMM22, TOMM34, TOMM40, TOMM40L, TOMM7, TOMM70, TOP1MT, TOP3A, TRAP1, TRIT1, TRMT1, TRMT10C, TRMT2B, TRMT61B, TRMU, TRNT1, TRUB2, TSFM, TSPO, TTC19, TUFM, TXN2, TXNRD1, TXNRD2, UNG, UQCC1, UQCC2, UQCC4, UQCR10, UQCRB, UQCRC1, UQCRC2, UQCRFS1, UQCRH, UQCRQ, USP30, VARS2, VDAC1, VDAC2, VDAC3, VPS13D, VWA8, WARS2, XPNPEP3, YARS2, YBEY, YME1L1

Column: 42003_2026_10474_MOESM4_ESM.xlsx-Supplementary_Data_13-Unnamed_4
Genes (323): AADAT, AASS, ABAT, ACADS, ACHE, ACP5, ADH1A, ADH1B, ADH1C, ADH4, ADH5, ADH7, ADI1, ADRA1A, ADRA1B, ADRA1D, ADRA2A, ADRA2B, ADRA2C, ADRB1, ADRB2, AGXT, AGXT2, AHCY, AKR1B1, AKR1C1, AKR1C2, AKR1C3, AKR1C4, ALAS1, ALAS2, ALDH18A1, ALDH1A1, ALDH1A2, ALDH1A3, ALDH1B1, ALDH1L1, ALDH2, ALDH3A1, ALDH3A2, ALDH3B1, ALDH3B2, ALDH4A1, ALDH5A1, ALDH6A1, ALDH7A1, ALDH9A1, AMT, ASL, ASNS, ATIC, AZIN2, B4GALT1, BAAT, BCAT1, BCAT2, BDH1, BLVRA, BLVRB, CBS, CDO1, CHIT1, CMA1, COXFA4, COXFA4L2, CPQ, CSAD, CTH, CYB5R3, CYP17A1, CYP4A11, DCXR, DDC, DDX39B, DHCR7, DHFR, DLAT, DLD, DNPEP, EARS2, EHHADH, ENPEP, EPRS1, FOLH1, FPGS, FTCD, GAD1, GAD2, GADL1, GAPDH, GAPDHS, GATB, GATM, GCAT, GCH1, GCLC, GCLM, GCSH, GFUS, GGCX, GJA1, GLDC, GLRA1, GLRA2, GLRA3, GLRB, GLS, GLS2, GLUD1, GLUD2, GLUL, GLYAT, GLYATL1, GLYATL2, GM2A, GMPS, GNMT, GOT1, GOT2, GPD1, GPR18, GPT, GPT2, GRIA1, GRIA2, GRIA3, GRIA4, GRID1, GRID2, GRIK1, GRIK2, GRIK3, GRIK4, GRIK5, GRIN1, GRIN2A, GRIN2B, GRIN2C, GRIN2D, GRIN3A, GRIN3B, GRM1, GRM4, GRM7, GRM8, GSR, GSS, GSTP1, H6PD, HADH, HADHA, HDC, HIBADH, HIF1A, HMGCR, HMOX1, HMOX2, HPGD, HSD11B1, HSD11B2, HSD17B1, HSD17B10, HSD17B2, HSD17B3, HSD17B4, HSD17B7, HSD17B8, HSD3B1, HSD3B2, HSP90AB1, HSP90B1, IDH3A, IDH3B, IDH3G, IGSF10, IMPDH1, IMPDH2, IRGC, KCNH2, KYAT1, KYAT3, KYNU, LDHA, LDHAL6A, LDHAL6B, LDHB, LDHC, LGSN, MDH1, MDH2, ME1, ME2, ME3, MOCOS, MSMO1, MT-ND1, MT-ND2, MT-ND3, MT-ND4, MT-ND4L, MT-ND5, MT-ND6, MTFMT, MTHFD1, MTHFD2, MTHFR, MTR, NADSYN1, NAGS, NDUFA1, NDUFA10, NDUFA11, NDUFA12, NDUFA13, NDUFA2, NDUFA3, NDUFA5, NDUFA6, NDUFA7, NDUFA8, NDUFA9, NDUFAB1, NDUFB1, NDUFB10, NDUFB2, NDUFB3, NDUFB4, NDUFB5, NDUFB6, NDUFB7, NDUFB8, NDUFB9, NDUFC1, NDUFC2, NDUFS1, NDUFS2, NDUFS3, NDUFS4, NDUFS5, NDUFS6, NDUFS7, NDUFS8, NDUFV1, NDUFV2, NDUFV3, NFS1, NNT, NPPB, NQO2, NSDHL, OAT, ODC1, OGDH, OPLAH, PC, PDHA1, PDHA2, PDHB, PDK3, PDXDC1, PDXP, PFAS, PHGDH, PHYKPL, PIPOX, PKLR, PKM, PLA2G2A, PLPBP, PNPO, PRDX6, PRSS2, PSAT1, PYCR1, PYCR2, PYGB, PYGL, PYGM, QDPR, RDH5, RNASE1, RNGTT, SCLY, SDS, SDSL, SELE, SEPSECS, SFTPA1, SGPL1, SHMT1, SHMT2, SLC16A1, SLC16A2, SLC16A3, SLC16A4, SLC16A5, SLC16A6, SLC16A7, SLC16A8, SLC1A1, SLC1A2, SLC1A3, SLC1A6, SLC1A7, SLC25A18, SLC25A22, SLC32A1, SLC36A1, SLC6A5, SLC6A9, SLC7A11, SORD, SPTLC1, SPTLC2, SPTLC3, SRR, TAT, THNSL1, TNF, TYR, UGDH, VCAM1, VEGFA
